Paper: PMC7531016
Gene lists read by software from the paper's tables and supplementary files (Rummagene). Names were converted to human gene symbols, whatever the organism studied; row order is not kept.

Column: Data_Sheet_1.docx-11-Name
Caption: The details of the RT-qPCR system are shown in the Methods section in the **Supplementary Data**  Click here for additional data file
Genes (15): KRAS FGF11 FGF2 NRAS FGF18 RAF1 FGFR1 TP53 SOS2 SOS1 FGF7 MAP2K1 AKT3 FGF9 IKBKB
